Source: Rummagene, which extracts columns of genes from supplementary tables. Genes are given as human symbols even where the study used another organism, and not in the table's order.

Genes (23): GLYAT, SEC23A, KRTAP9-1, TMED2, RICTOR, AOX1, DENR, PGR, LMBRD2, ZNF280B, PNPLA2, SUB1, FZD3, FBXO16, PRG3, CA1, CFH, ASZ1, GLYATL2, DDX21, GAL3ST1, UFM1, SERPINB4
Column: dsw013.nxml--Gene_name
Caption: overlapped by cattle CNVs (Supplementary Table S7) and selected genes with known functions (Table **2**)  Selected copy number variable genes identified from population sequence dataAOX1ASZ1CA1CFHDDX21DENRFBXO16FZD3GAL3ST1GATGLYATGLYATL2KRTAP9-1LMBRD2PGRPNPLA2PRG3RAET1G/ULBP17RICTORSEC23ASERPINB4SUB1TMED2UFM1ZNF280B

Genes (262): HNRNPA1, MAPK8, RNPC3, TIMCC, RPL6, TMEM8B, TRIM52, PIK3CA, KRT86, PUDP, NUMBL, BTNL2, PRKAR2A, PIH1D2, GLUL, PROP1, STAT5A, H2BC15, RAMAC, DNAI3, ASZ1, SLBP, COX7C, VPS33A, RPL7, AOC3, TIMD4, SLC3A1, ITCH, NUCKS1, COPS2, GLYAT, DPP8, TEP1, CES1, MX1, PTPRC, CDKL4, ARL6, MYH1, INTU, GYPB, ATRN, GIMAP5, POC5, CEACAM1, IKZF3, TOMM20, CD5L, PPM1B, MCMBP, SNRNP27, BMI1, MACROH2A2, MOGAT2, ORM1, GRM1, YWHAZ, UBE2D3, THAP12, STXBP5, PAX9, MMP1, ATMIN, SGTB, KIR2DS1, DNAJA2, NUCLEOLIN, HNRNPDL, PNP, DOK1, SUB1, HEXB, OASL, SERPINB6, RAB18, THSD4, CDK1, PACRG, ZNF322, MCOLN2, PTGR2, G3BP1, IMMT, B2M, TTC9C, TDP1, CARF, MMGT1, ASAP1, SKP1, SFTPD, GPR156, CMTR1, TCF4, CD33, YTHDF3, ZNF326, FBXO47, CCNC, MYH7, HNRNPA3, STX19, CSTF3, MAPDA, CYP3A5, MAVS, PPTC7, ATP5MG, TAMM41, RPA2, RPL10, FTL, SSX5, PPEF2, CCDC43, HSD17B4, PROKR1, PBK, SUMO2, KGD4, ATXN7L3B, DDX21, TPR, REST, SMARCAD1, AKR1C3, RPS4X, EAF2, MOB4, CBX1, HNRNPU, UFM1, RAN, ZNF133, EIF1AY, KLB, PHAX, ARL6IP6, MYL1, DHDDS, PI3, FEM1A, LCE1B, TUBA1C, IFNAR1, SULT1C4, SERBP1, POPDC3, NDUFB3, GUSB, MZT2B, GHITM, DNAJA1, ADAT1, PDE6D, GPI, CDV3, ANKRA2, TMED2, PAK2, AHCTF1, MLXIP, FANCI, SASS6, ACADSB, CYP17A1, SLC6A9, CIST1, MTPN, NAP1L1, RMDN1, BMP8A, AUH, MYEF2, NAA50, CSE1L, SCOC, NUDT21, KRTAP10-2, NLRP12, UBA1, EXOC3L4, RRAGA, ASB3, GSTA3, PRDX1, CA5A, TMEM230, PJA2, BRMS1L, ZNF75D, DENR, ARL4A, SEC24C, S100A7, TMEM67, RNASE1, GEMIN8, ALDH1L2, EIF2S1, AEBP2, RBM39, TMEM161B, FCGR2C, RUNDC3B, UGT1A6, SLC25A14, THAP9, CDC123, GYPA, ECHDC2, PTPN13, MMP3, PLAAT3, NUDT19, CHPT1, PRAME, MAN1A2, RAB21, GTSE1, TUBA1B, MDM2, SIRPB1, DIAPH3, TPD52, CCNT1, SNX6, RNF38, DEFB1, MYH8, R3HDM2, PLEKHB2, RPGRIP1, TSPAN3, DHX32, PTPN2, DYNLL1, GTF2A1, CD1B, SNRPE, PTPRG, ZNF740, PCDHA13, TRIM56, IFI27, TEX10, RPF2, NRBP2, OXA1L, OXCT2, XDH, LIN28A, DDX3X, PDPR, CENPA, DPPA4, PSTPIP1, ACBD5, RPL15, B3GNT2, GCSH
Column: supp_dsw013_dsw013supp_table3.xls-Sheet1-RefseqName
Caption: Supplementary Data

Genes (79): CDV3, MLXIP, REST, TUBB4A, DYNLL1, RHOBTB2, MAPDA, CENPA, RUNDC3B, MACROH2A2, HLA-DQA1, MX1, TSPAN3, GLYAT, OASL, KRTAP9-1, NDUFB3, NLRP12, RAN, NUCLEOLIN, MMP1, GIMAP7, SGTB, TUBA1C, PTPRG, ARL6, PRKAR2A, ASAP1, CGGBP1, PNP, SERPINB6, RAP1B, MCOLN2, TOMM20, CYP17A1, GYPA, CYP4A11, UGT1A6, ZNF322, EEF1A1, THAP12, PI3, H2AC11, CARF, H2BC21, ATP5MG, ADAT1, TIMD4, LCE1B, TUBA1B, RPL6, SLC25A14, GPR156, ZNF75D, PTPN2, CT47B1, B2M, CD1B, PTPRC, HEXB, TEX10, RPA2, GYPB, PRAME, B3GNT2, ACADSB, TTC9C, DDX21, AKR1C3, SLC4A1, VPS33A, RPF2, CDKL4, HNRNPA1, IMMT, DNAI3, GZMB, KIR2DS1, RPL9
Column: supp_dsw013_dsw013supp_table2b.xls-BTHO1-RefseqName
Caption: Supplementary Data

Genes (57): AUH, SLC25A14, TCF4, ZNF75D, UGT1A6, SNRNP27, HNRNPDL, HSD17B4, CARF, PRKAR2A, MLXIP, PAX9, GLYAT, PRAME, ZNF322, LCE1B, RHOBTB2, VPS33A, MCOLN2, B3GNT2, DNAI3, ADAT1, HNRNPA1, CDK1, PTPRC, SERBP1, ACBD5, RAN, MMP1, TPR, NAP1L1, CENPA, CDC123, ITCH, DYNLL1, MAPDA, RAP1B, BMI1, NUCKS1, HNRNPU, POC5, KRTAP4-7, TMED2, IMMT, KGD4, RPF2, THAP12, SLC25A40, KRTAP9-1, RMDN1, CGGBP1, HEXB, ANKRA2, CBX3, DENR, H2BC21, TOMM20
Column: supp_dsw013_dsw013supp_table2b.xls-BTHO10-RefseqName
Caption: Supplementary Data

Genes (72): ACADSB, KIR2DS1, CARF, HNRNPA1, DNAI3, MLXIP, ADAT1, NUCLEOLIN, CDKL4, THAP12, VPS33A, SULT1C4, PRAME, TSPAN3, OASL, TRIM64, ZNF75D, H2BC5, CD1B, B3GNT2, PI3, CYP4A11, NAP1L1, KRT6B, CENPA, SLC4A1, UGT1A6, TUBB4A, TUBA1B, KRTAP4-7, TUBA1C, H2BC3, CYP17A1, MCOLN2, RHOBTB2, RUNDC3B, C4A, SGTB, SLC25A14, TOMM20, HAVCR2, RPF2, IMMT, SLBP, RAN, DYNLL1, GYPB, ZNF133, MMP1, PNP, EEF1A1, GLYAT, ZNF322, GZMB, H2AC11, LCE1B, DDX21, TTC9C, CT47B1, MAPDA, GPR156, GIMAP7, TEX10, CBX3, CGGBP1, GBP4, MACROH2A2, H2BC15, GYPA, PRKAR2A, CFH, SERPINB6
Column: supp_dsw013_dsw013supp_table2b.xls-BTHO11-RefseqName
Caption: Supplementary Data

Genes (65): RPF2, GZMB, GPR156, PTPN2, RAP1B, SFTPD, TUBA1C, LCE1B, HEXB, VPS33A, PRAME, PI3, GYPA, CT47B1, CARF, IMMT, CDKL4, H2AC11, MCOLN2, SLC25A40, CYP17A1, DNAI3, SERPINB6, KRTAP4-7, HNRNPA1, DYNLL1, GLUL, NUCLEOLIN, CYP4A11, SULT1C4, PNP, GYPB, PCBP2, MAPDA, ADAT1, ZNF75D, RAN, KRT6B, OASL, AKR1C3, CENPA, SLC25A14, CFH, GLYAT, MMP1, ACADSB, CGGBP1, TUBB4A, UGT1A6, PTPRC, MX1, CD1B, B3GNT2, TUBA1B, ZNF133, THAP12, KIR2DS1, TSPAN3, IFI27, DDX21, H2BC3, NAP1L1, GNLY, TIMD4, MLXIP
Column: supp_dsw013_dsw013supp_table2b.xls-BTHO12-RefseqName
Caption: Supplementary Data

Genes (67): UGT1A6, SGTB, MAPDA, PRAME, KRTAP4-7, CDKL4, MLXIP, OASL, THAP12, CD5L, IFI27, RPF2, MRPL17, ZNF322, TIMD4, GPR156, RPA2, CGGBP1, AKR1C3, ZNF75D, KIR2DS1, RHOBTB2, OR12D2, GYPB, LCE1B, CYP17A1, B3GNT2, RUNDC3B, EEF1A1, MX1, HNRNPA1, SLC25A40, CT47B1, TUBA1C, PI3, H2AC11, TUBA1B, DNAI3, IMMT, NLRP12, GYPA, KRT6B, ITCH, TUBB4A, ACADSB, VPS33A, GZMB, TTC9C, PNP, XDH, SLC25A14, CHPT1, RAN, TEX10, GLYAT, H2BC21, GLUL, SERPINB6, GBP4, CARF, CENPA, SLBP, SULT1C4, RAP1B, ADAT1, DYNLL1, MCOLN2
Column: supp_dsw013_dsw013supp_table2b.xls-BTHO13-RefseqName
Caption: Supplementary Data

Genes (76): GZMB, ADAT1, TUBB4A, TTC9C, SLC25A14, RPA2, TUBA1C, MACROH2A2, CT47B1, RPL9, MX1, KIR2DS1, SERPINB6, GYPA, CD33, MLXIP, AUH, SLC4A1, PTPN2, CYP17A1, GLYAT, CHPT1, CD5L, MMP1, H2BC21, TEX10, MRPL17, RHOBTB2, IFI27, IMMT, HEXB, OASL, ZNF133, RPF2, NAP1L1, RAP1B, CARF, PRAME, HNRNPA1, H2AC11, SULT1C4, RNASE3, TRIM56, NLRP12, MAPDA, DNAI3, S100A7, PI3, B3GNT2, GIMAP5, RAN, TUBA1B, DYNLL1, ZNF322, AKR1C3, THAP12, ASAP1, GYPB, LCE1B, TIMD4, UGT1A6, CD1B, CENPA, RUNDC3B, MCOLN2, ZNF75D, SLBP, GPR156, VPS33A, SGTB, GBP4, EEF1A1, CDV3, TOMM20, KRTAP9-1, B2M
Column: supp_dsw013_dsw013supp_table2b.xls-BTHO14-RefseqName
Caption: Supplementary Data

Genes (73): TIMD4, CARF, FANCI, CD1B, PRDX1, SLC4A1, ASAP1, GYPA, CYP17A1, UGT1A6, VPS33A, ZNF133, TUBA1C, PRAME, KRT6B, TTC9C, GIMAP5, KRTAP9-1, PTPN2, MCOLN2, CD5L, IMMT, HNRNPA1, ARL6, IFI27, MMP1, KRTAP4-7, SULT1C4, DNAI3, SERPINB6, GZMB, LCE1B, MAPDA, GLYAT, AKR1C3, ADAT1, CBX3, C4A, NLRP12, RAN, GYPB, RPGRIP1, MLXIP, TUBB4A, SLC25A14, TUBA1B, ITCH, SLBP, PNP, SGTB, H2AC11, CT47B1, RPA2, RPF2, ZNF75D, MACROH2A2, THAP12, CHPT1, PI3, HEXB, B3GNT2, KIR2DS1, GBP4, CDV3, NUCLEOLIN, DYNLL1, TEX10, CBX1, CENPA, SLC25A40, GPR156, OASL, H2BC21
Column: supp_dsw013_dsw013supp_table2b.xls-BTHO15-RefseqName
Caption: Supplementary Data

Genes (63): CGGBP1, ITCH, GYPA, DNAI3, TOMM20, OASL, RUNDC3B, CENPA, MACROH2A2, KIR2DS1, NAP1L1, CD5L, H2AC11, PI3, HAVCR2, TUBA1C, GZMB, PTPRG, TRIM64, MAPDA, RPF2, MMP1, CARF, IMMT, TEX10, CBX3, THAP12, GYPB, B3GNT2, CT47B1, TIMD4, KRTAP9-1, VPS33A, CDKL4, RAN, MLXIP, PCBP2, GIMAP7, B2M, DDX21, ATRN, KRTAP4-7, CYP17A1, GLYAT, YWHAZ, SLC25A14, MCOLN2, LCE1B, H2BC21, DYNLL1, ZNF75D, HEXB, UGT1A6, MX1, EEF1A1, ADAT1, ZNF322, G3BP1, PRAME, SGTB, DNAJA2, TUBB4A, HNRNPA1
Column: supp_dsw013_dsw013supp_table2b.xls-BTHO16-RefseqName
Caption: Supplementary Data

Genes (53): DYNLL1, MCOLN2, RAB21, LCE1B, PIH1D2, NUCLEOLIN, PRAME, YTHDF3, THAP12, CENPA, KGD4, CD1D, GLYAT, RPF2, CGGBP1, SERBP1, CD1B, PRKAR2A, SLC25A40, SMARCAD1, TMEM161B, FZD3, SUMO2, PTPRC, TMED2, TUBA1C, KRT6B, MAPK8, HNRNPU, RRAGA, MAPDA, IMMT, DPP8, HSD17B4, B3GNT2, NAP1L1, VPS33A, B2M, SLC25A14, TOMM20, UGT1A6, HEXB, G3BP1, MMP1, RAN, PCBP2, HNRNPA1, KRTAP9-1, ADAT1, AUH, DNAJA1, CBX3, ZNF75D
Column: supp_dsw013_dsw013supp_table2b.xls-BTHO17-RefseqName
Caption: Supplementary Data

Genes (50): ZNF326, LCE1B, SLC25A14, BRMS1L, EAF2, CD1B, MCOLN2, RAN, SASS6, CENPA, HEXB, DEFB1, CBX3, HAVCR2, TOMM20, THAP12, MACROH2A2, GYPA, DNAI3, VPS33A, CARF, ADAT1, ZNF75D, GLYAT, DYNLL1, RAP1B, ITCH, STXBP5, GTF2A1, ZNF280B, RPF2, IMMT, MAPDA, RHOBTB2, CGGBP1, FBXO47, GYPB, MOB4, PTPRC, TIMD4, UFM1, MLXIP, B3GNT2, KRTAP9-1, EEF1A1, MMP1, KRT6B, RUNDC3B, PTPRG, TEX10
Column: supp_dsw013_dsw013supp_table2b.xls-BTHO18-RefseqName
Caption: Supplementary Data

Genes (71): IFI27, PNP, KRT6B, VPS33A, OASL, AKR1C3, THAP12, SERPINB6, ZNF322, PRR13, H2BC5, TMEM230, B3GNT2, DNAI3, ADAT1, TUBA1C, CDKL4, CYP17A1, PI3, ACADSB, PRAME, PROKR1, HAVCR2, TIMD4, NUCLEOLIN, CARF, MCOLN2, GNLY, SGTB, LCE1B, MMP1, KRTAP4-7, HEXB, H2AC11, GYPB, SLC25A14, GLYAT, DYNLL1, GBP4, MLXIP, RPF2, GYPA, ZNF75D, H2BC21, MYH1, TUBB4A, DDX21, GHITM, ZNF133, RAN, RNASE1, CD1D, TSPAN3, KIR2DS1, SLC4A1, MAPDA, SLBP, H2BC15, HNRNPA1, UGT1A6, H2BC3, IMMT, CT47B1, SULT1C4, CENPA, RPL9, GPR156, RPA2, RHOBTB2, B2M, TUBA1B
Column: supp_dsw013_dsw013supp_table2b.xls-BTHO19-RefseqName
Caption: Supplementary Data

Genes (65): SLC25A40, TOMM20, RUNDC3B, THAP12, RRAGA, RPF2, HNRNPA3, HNRNPA1, RAN, CENPA, UGT1A6, LCE1B, ZNF322, MAPDA, MYEF2, CDV3, NAP1L1, B3GNT2, AHCTF1, PTPRC, KRTAP9-1, VPS33A, PRKAR2A, MMP1, ATRN, CCDC43, DNAJA1, RAP1B, KRTAP4-7, BMI1, DIAPH3, COPS2, AUH, DYNLL1, HNRNPU, IMMT, ZNF75D, ARL4A, TPD52, PPM1B, SLC25A14, ARL6IP6, GCSH, ARL6, CGGBP1, IKZF3, KRT6B, TUBA1C, TMEM161B, TPR, CD1D, ADAT1, PRAME, GLYAT, SKP1, TMED2, B2M, MYL1, HEXB, RBM39, H2BC21, HSD17B4, MCMBP, RAB21, YTHDF3
Column: supp_dsw013_dsw013supp_table2b.xls-BTHO2-RefseqName
Caption: Supplementary Data

Genes (74): CD5L, KIR2DS1, UBE2D3, PTPN2, GYPB, MLXIP, RAP1B, THAP12, MAPDA, ZNF322, TTC9C, BRMS1L, H2AC11, B3GNT2, PI3, RPL9, MYH1, NAP1L1, GBP4, ADAT1, GLYAT, GPR156, MX1, H2BC21, MMP1, MACROH2A2, CD1B, TUBA1C, UGT1A6, VPS33A, IMMT, SLC25A14, RUNDC3B, OASL, TUBB4A, GYPA, PRAME, PTPRG, LCE1B, TIMD4, GIMAP7, ZNF133, EEF1A1, TEX10, ACADSB, CHPT1, CBX3, SGTB, RAN, ITCH, RPF2, CD33, DYNLL1, ASAP1, TOMM20, AKR1C3, TUBA1B, HNRNPA1, DDX21, CENPA, CDV3, RNF38, RHOBTB2, RPA2, PNP, SERPINB6, CYP17A1, MCOLN2, KRTAP9-1, ZNF75D, GZMB, CARF, KRT6B, DNAI3
Column: supp_dsw013_dsw013supp_table2b.xls-BTHO20-RefseqName
Caption: Supplementary Data

Genes (54): GYPB, DNAI3, MAPDA, SLC25A14, TUBA1C, RAN, SERPINB6, UGT1A6, TUBB4A, MCOLN2, HEXB, H2BC15, B3GNT2, DDX21, ZNF133, PROP1, CT47B1, RHOBTB2, CARF, KRTAP4-7, RPF2, KRTAP9-1, KRT6B, H2AC11, IFI27, IMMT, ATMIN, PTPRC, CD1D, PI3, LCE1B, TRIM64, VPS33A, DYNLL1, SLC25A40, CENPA, GLYAT, PRAME, GPR156, ADAT1, THAP12, MLXIP, HNRNPA1, KIR2DS1, ZNF75D, OASL, MMP1, GHITM, CYP17A1, AUH, MYH1, TUBA1B, SGTB, SULT1C4
Column: supp_dsw013_dsw013supp_table2b.xls-BTHO21-RefseqName
Caption: Supplementary Data

Genes (71): SERPINB6, RUNDC3B, GPR156, DNAI3, THAP12, RAN, SLC25A14, ZNF322, HEXB, ZNF75D, AKR1C3, PNP, TUBA1C, IMMT, LCE1B, CGGBP1, ADAT1, MAPDA, H2AC11, ASAP1, KRTAP9-1, SULT1C4, H2BC21, CD5L, MACROH2A2, PI3, CHPT1, TTC9C, B3GNT2, CD1B, SGTB, TEX10, GYPB, HNRNPA1, MMP1, ITCH, CARF, UGT1A6, RPA2, VPS33A, GZMB, EEF1A1, TUBB4A, TUBA1B, KIR2DS1, RPF2, MCOLN2, RNF38, PTPN2, IFI27, CDV3, MLXIP, GTSE1, CYP17A1, PTPRG, GYPA, RAP1B, TOMM20, OASL, RHOBTB2, GLYAT, DDX21, GIMAP7, CENPA, GNLY, KRT6B, TIMD4, ACADSB, PRAME, DYNLL1, MX1
Column: supp_dsw013_dsw013supp_table2b.xls-BTHO22-RefseqName
Caption: Supplementary Data

Genes (58): PNP, ZNF75D, ZNF322, ASAP1, TIMD4, B3GNT2, SLC25A14, TOMM20, CBX3, LCE1B, HEXB, RHOBTB2, PI3, TEX10, PTPRG, VPS33A, UGT1A6, ADAT1, GLYAT, SGTB, IFI27, POPDC3, MLXIP, RAP1B, GYPB, CARF, SLC25A40, DYNLL1, RAN, HNRNPA1, CENPA, EEF1A1, GYPA, IMMT, GZMB, AKR1C3, TUBB4A, MMP1, PRAME, DDX21, H2AC11, CD5L, THAP12, MCOLN2, PTPRC, H2BC21, ATXN7L3B, IGLL1, RPF2, MAPDA, RNASE1, KRT6B, CYP4A11, MACROH2A2, DNAI3, CD1B, TUBA1C, OASL
Column: supp_dsw013_dsw013supp_table2b.xls-BTHO3-RefseqName
Caption: Supplementary Data

Genes (76): CGGBP1, MX1, THAP12, SLC25A14, ZNF75D, PCDHA13, RPA2, CENPA, KIR2DS1, NUCLEOLIN, SGTB, ZNF322, OASL, GEMIN8, CDV3, DNAI3, CDKL4, SERPINB6, CT47B1, TUBA1C, TTC9C, CHPT1, MLXIP, H2BC21, GTSE1, CBX3, ZNF133, GLYAT, TIMD4, GYPA, GZMB, PI3, MAPDA, CARF, RPL6, RAP1B, AKR1C3, TOMM20, IMMT, ITCH, NAP1L1, B2M, SLC4A1, HEXB, VPS33A, RAN, PRAME, HNRNPA1, CD1B, TUBA1B, UGT1A6, GYPB, SLBP, SULT1C4, OXCT2, RUNDC3B, MMP1, ACADSB, CD5L, DYNLL1, LCE1B, B3GNT2, MACROH2A2, TEX10, RPF2, H2BC3, CYP17A1, ADAT1, PTPRC, GIMAP7, MCOLN2, GPR156, KRTAP4-7, H2AC11, KRTAP9-1, TUBB4A
Column: supp_dsw013_dsw013supp_table2b.xls-BTHO4-RefseqName
Caption: Supplementary Data

Genes (74): ACADSB, MACROH2A2, CSTF3, ZNF75D, LCE1B, YWHAZ, IMMT, THAP12, CD5L, MYH1, MAPDA, RPF2, RAP1B, MLXIP, DNAI3, PI3, TEX10, SLC25A14, CD1B, CARF, RHOBTB2, PRAME, KRTAP9-1, B2M, HEXB, SLC4A1, PIK3CA, EEF1A1, GIMAP7, H2BC21, CGGBP1, MCOLN2, SGTB, UGT1A6, HNRNPA1, DYNLL1, GPR156, VPS33A, MX1, CYP17A1, ZNF322, SERPINB6, GLYAT, GYPA, CDKL4, ASAP1, PNP, OASL, RPA2, TUBB4A, H2BC15, TIMD4, KIR2DS1, H2AC11, TUBA1B, GYPB, CT47B1, MMP1, ADAT1, RAN, HAVCR2, RUNDC3B, TUBA1C, GZMB, B3GNT2, GBP4, ZNF133, IFI27, CENPA, AKR1C3, TTC9C, TOMM20, KRT6B, CBX3
Column: supp_dsw013_dsw013supp_table2b.xls-BTHO5-RefseqName
Caption: Supplementary Data

Genes (58): MAPDA, CARF, MMP1, MOB4, RPF2, GYPB, UGT1A6, MCOLN2, PTPN2, IMMT, PTPRG, CENPA, ADAT1, NUCLEOLIN, COX7C, HNRNPA1, HEXB, MX1, TOMM20, RAP1B, CBX3, LCE1B, BRMS1L, RUNDC3B, ITCH, ZNF75D, KRTAP9-1, SGTB, RPA2, CGGBP1, B3GNT2, EEF1A1, TPD52, MACROH2A2, GIMAP7, PIK3CA, VPS33A, DNAI3, DYNLL1, SLC25A14, DNAJA1, ZNF322, GYPA, HLA-DQA1, PRKAR2A, PI3, TUBA1C, TTC9C, KRT6B, PRAME, TIMD4, THAP12, HAVCR2, TEX10, GLYAT, MLXIP, PTPRC, RAN
Column: supp_dsw013_dsw013supp_table2b.xls-BTHO6-RefseqName
Caption: Supplementary Data

Genes (52): DYNLL1, H2BC21, RAP1B, MLXIP, ITCH, IMMT, RAN, GYPA, KRT6B, CBX3, KRTAP4-7, SLC25A14, MX1, B3GNT2, DDX21, LCE1B, TIMD4, CARF, GYPB, SGTB, NUCLEOLIN, CYP4A11, CENPA, RUNDC3B, EEF1A1, AKR1C3, BRMS1L, PRAME, GIMAP7, ADAT1, DNAI3, ZNF75D, GLYAT, HNRNPA1, RPA2, MAPDA, TEX10, RPF2, ZNF322, PTPRC, MMP1, HEXB, MCOLN2, THAP12, IGLL1, PTPRG, VPS33A, TOMM20, TTC9C, MACROH2A2, KRTAP9-1, PHAX
Column: supp_dsw013_dsw013supp_table2b.xls-BTHO7-RefseqName
Caption: Supplementary Data

Genes (53): EEF1A1, TIMD4, TEX10, ZNF75D, RPF2, PTPRG, GBP4, CARF, ZNF322, PRAME, ADAT1, TOMM20, PI3, ARL6, AKR1C3, RAN, VPS33A, TUBA1C, MAPDA, DNAI3, RHOBTB2, GLYAT, DYNLL1, LCE1B, RPGRIP1, MX1, POPDC3, TTC9C, HAVCR2, MCOLN2, MLXIP, PTPRC, BRMS1L, CGGBP1, MACROH2A2, CYP17A1, GYPB, NUCLEOLIN, B3GNT2, MMP1, HEXB, CENPA, PRKAR2A, SLC25A14, ITCH, RUNDC3B, THAP12, CT47B1, IMMT, HNRNPA1, PNP, GYPA, CBX3
Column: supp_dsw013_dsw013supp_table2b.xls-BTHO8-RefseqName
Caption: Supplementary Data

Genes (45): TOMM20, RUNDC3B, RPL7, DNAI3, RPF2, ORM1, MMP1, MX1, TIMD4, KRTAP9-1, ADAT1, GYPB, DYNLL1, MCOLN2, TEX10, B3GNT2, HNRNPA1, RAB18, IMMT, GLYAT, PTPRG, CARF, GBP4, ZNF280B, EIF2S1, HEXB, RAN, PTPRC, MACROH2A2, DDX21, EEF1A1, ZNF75D, SLC25A14, THAP12, MAPDA, ITCH, POPDC3, MLXIP, CBX3, CENPA, AUH, VPS33A, GYPA, BRMS1L, NUCLEOLIN
Column: supp_dsw013_dsw013supp_table2b.xls-BTHO9-RefseqName
Caption: Supplementary Data

Genes (52): DYNLL1, RAP1B, GBP6, CBX3, PTPRG, EEF1A1, GRM1, PRAME, TRIM5, GYPB, PI3, IMMT, HNRNPA1, MLXIP, MACROH2A2, SLC25A14, OR12D2, ZNF75D, BRMS1L, RAN, B3GNT2, MCOLN2, TOMM20, THAP12, CSTF3, DHX32, TIMD4, MAPDA, ITCH, RPF2, ADAT1, ZNF280B, DNAI3, MMP1, AEBP2, RUNDC3B, CT47B1, MDM2, ZNF322, DDX21, KRTAP9-1, TEX10, TTC9C, GBP4, RNPC3, GYPA, LCE1B, HAVCR2, GLYAT, CARF, VPS33A, CENPA
Column: supp_dsw013_dsw013supp_table2b.xls-BTJE1-RefseqName
Caption: Supplementary Data

Genes (59): CBX3, RPA2, PTPRC, RPF2, RAP1B, NUCLEOLIN, AKR1C3, VPS33A, B3GNT2, TTC9C, CYP4A11, MACROH2A2, THAP12, MX1, ACADSB, MMP1, RUNDC3B, PTPRG, PIK3CA, HNRNPA1, CD1B, ARL6, DYNLL1, NUDT19, TEX10, CARF, RHOBTB2, OASL, DPPA4, SGTB, TIMD4, PRAME, MLXIP, ZNF75D, PTPN2, TUBA1C, DDX21, HEXB, GLYAT, DNAI3, GYPA, KRTAP9-1, IMMT, CSTF3, UGT1A6, MCOLN2, TOMM20, ITCH, SLC25A14, MAPDA, ADAT1, LCE1B, CENPA, RAN, PI3, H2BC21, ATP5MG, GYPB, BRMS1L
Column: supp_dsw013_dsw013supp_table2b.xls-BTJE2-RefseqName
Caption: Supplementary Data

Genes (68): RHOBTB2, GYPA, OASL, KRTAP9-1, LCE1B, PTPRG, ADAT1, RPF2, ACADSB, BTNL2, CBX3, DYNLL1, PTPRC, RAN, RPA2, MCOLN2, AKR1C3, PI3, THAP12, RUNDC3B, MACROH2A2, RPL6, CARF, B3GNT2, UGT1A6, CYP17A1, DNAI3, ZNF75D, KRT6B, RAP1B, TUBA1B, CGGBP1, BRMS1L, H2BC21, NLRP12, GBP4, TUBB4A, RPL9, MMP1, ITCH, GIMAP7, HNRNPA1, TOMM20, EEF1A1, MAPDA, TTC9C, TUBA1C, IFI27, NAP1L1, ZNF322, IMMT, B2M, KIR2DS1, CD1B, CENPA, GLYAT, GYPB, VPS33A, PRAME, TIMD4, SGTB, NUCLEOLIN, MLXIP, GZMB, TEX10, SLC25A14, H2AC11, CD5L
Column: supp_dsw013_dsw013supp_table2b.xls-BTJE3-RefseqName
Caption: Supplementary Data

Genes (72): RAB18, GPR156, RPF2, H2BC21, CBX3, PI3, IMMT, CENPA, EEF1A1, TUBB4A, DDX21, TTC9C, GLYAT, BANP, ZNF133, CA5A, ITCH, AKR1C3, TOMM20, ASAP1, SEC14L4, PRAME, KRT6B, TUBA1B, PTPRG, OASL, HNRNPA1, ZNF75D, SGTB, UGT1A6, CARF, RPA2, KIR2DS1, CYP4A11, THAP12, MACROH2A2, PTPRC, CDV3, GBP4, RUNDC3B, TUBA1C, GYPB, LCE1B, MCOLN2, NLRP12, GZMB, ADAT1, GIMAP7, CDKL4, NUCLEOLIN, RHOBTB2, ACADSB, LIN28A, RAN, SERPINB6, DYNLL1, SLC25A14, RAP1B, TIMD4, TEX10, VPS33A, MX1, CD5L, MAPDA, CYP17A1, H2AC11, GYPA, B3GNT2, MLXIP, MMP1, DNAI3, KRTAP9-1
Column: supp_dsw013_dsw013supp_table2b.xls-BTJE4-RefseqName
Caption: Supplementary Data

Genes (64): DNAI3, TOMM20, BTNL2, ZNF322, CLEC5A, GYPA, PI3, ACADSB, UGT1A6, RPF2, GLYAT, ITCH, ZNF75D, HNRNPA1, MLXIP, KRT6B, H2AC11, AKR1C3, MYH1, TEX10, MX1, PRKAR2A, HEXB, SLC25A14, GBP4, MMP1, TUBA1B, DYNLL1, SGTB, GIMAP7, PTPRG, CBX3, GPR156, MCOLN2, PRAME, CENPA, RPA2, CYP4A11, RAN, VPS33A, H2BC21, RHOBTB2, ADAT1, RUNDC3B, TTC9C, CD5L, GYPB, MAPDA, EEF1A1, TUBA1C, TUBB4A, B3GNT2, THAP12, CD1B, TIMD4, CDV3, NUCLEOLIN, CYP17A1, MACROH2A2, OASL, IMMT, LCE1B, CARF, KRTAP9-1
Column: supp_dsw013_dsw013supp_table2b.xls-BTJE5-RefseqName
Caption: Supplementary Data

Genes (60): TUBA1B, MAPDA, SERPINB6, CARF, UGT1A6, DDX21, RUNDC3B, ADAT1, KIR2DS1, MYH8, GLYAT, RPL7, KRTAP9-1, TEX10, REST, B3GNT2, HEXB, TAMM41, ITCH, SNRPE, RAN, MLXIP, ZNF322, TTC9C, BTNL2, CBX3, PRAME, ZNF75D, GYPB, AKR1C3, GZMB, DNAI3, ZNF133, KRT6B, IFI27, LCE1B, SGTB, NUCLEOLIN, HNRNPA1, MMP1, GYPA, MX1, TIMD4, CENPA, RPF2, TOMM20, H2AC11, PTPRC, MACROH2A2, DYNLL1, MCOLN2, SLC25A14, TUBA1C, VPS33A, THAP12, RAP1B, KRTAP4-7, IMMT, RPA2, MYH1
Column: supp_dsw013_dsw013supp_table2b.xls-BTJE6-RefseqName
Caption: Supplementary Data

Genes (75): H2AC11, SLC25A40, DNAI3, MACROH2A2, UGT1A6, GYPB, CYP4A11, CT47B1, THAP12, BRMS1L, MMP1, IFI27, RUNDC3B, MCOLN2, AKR1C3, VPS33A, GZMB, LCE1B, ACADSB, CD5L, RPF2, GYPA, B3GNT2, NUCLEOLIN, PNP, TTC9C, TIMD4, PI3, PTPRG, CDV3, GIMAP7, CYP17A1, SLC25A14, MLXIP, PRAME, ASAP1, DYNLL1, RPA2, GLYAT, KRT6B, KRTAP9-1, TUBA1C, CARF, TUBB4A, KIR2DS1, ZNF322, ZNF133, CGGBP1, TUBA1B, HEXB, OASL, HNRNPA1, GPR156, DDX21, CD33, CBX3, MX1, IMMT, GNLY, EEF1A1, CD1B, RAN, NDUFB3, MAPDA, CHPT1, SGTB, SEC14L4, TOMM20, ADAT1, H2BC21, SERPINB6, RAP1B, CENPA, TEX10, ZNF75D
Column: supp_dsw013_dsw013supp_table2b.xls-BTLM1-RefseqName
Caption: Supplementary Data

Genes (67): TOMM20, GBP6, HNRNPA1, SLC25A14, IMMT, RAP1B, VPS33A, RHOBTB2, PRAME, EEF1A1, PTPRC, ADAT1, CDV3, ACADSB, RPL9, PI3, ZNF75D, ZNF322, HLA-DQA1, CBX3, KIR2DS1, YWHAZ, CGGBP1, TTC9C, CENPA, KRTAP9-1, MAPDA, MMP1, RAN, GLYAT, G3BP1, RPF2, B3GNT2, KLB, CARF, TUBA1C, CYP4A11, GYPA, OASL, AKR1C3, PTPRG, CHPT1, MLXIP, CD5L, DNAI3, MCOLN2, MACROH2A2, ITCH, TPD52, SGTB, RPA2, THAP12, UGT1A6, RUNDC3B, GIMAP7, TIMD4, TEX10, ASZ1, DYNLL1, BRMS1L, HEXB, MX1, KRT6B, NAP1L1, GYPB, LCE1B, CD1B
Column: supp_dsw013_dsw013supp_table2b.xls-BTLM2-RefseqName
Caption: Supplementary Data

Genes (50): GLYAT, GYPB, MX1, KRTAP4-7, BRMS1L, RPF2, MLXIP, YWHAZ, PTPRG, PRAME, ZNF75D, MAPDA, PI3, MMP1, GYPA, VPS33A, ITCH, NUCLEOLIN, MCOLN2, KRTAP9-1, DNAI3, RAP1B, SGTB, B3GNT2, TOMM20, RUNDC3B, HNRNPA1, DYNLL1, KIR2DS1, THAP12, CD5L, KRT6B, CDV3, LCE1B, CD1B, SLC25A14, MACROH2A2, ADAT1, TIMD4, GIMAP7, TEX10, UBE2D3, CHPT1, RAN, CENPA, EEF1A1, IMMT, CGGBP1, CARF, ARL6
Column: supp_dsw013_dsw013supp_table2b.xls-BTLM3-RefseqName
Caption: Supplementary Data

Genes (71): ADAT1, OASL, PRAME, GYPA, TUBA1C, GYPB, RUNDC3B, RAN, MACROH2A2, CYP17A1, HNRNPA1, PNP, HEXB, NAP1L1, CGGBP1, TUBB4A, ITCH, PI3, TUBA1B, IMMT, TEX10, GBP4, CBX3, RAP1B, GPR156, CARF, MAPDA, MX1, TTC9C, LCE1B, B2M, TIMD4, THAP12, RPF2, SGTB, PTPRG, UGT1A6, ZNF75D, KRT6B, SERPINB6, CYP4A11, NUCLEOLIN, SLC25A14, MMP1, ASAP1, DYNLL1, RHOBTB2, KIR2DS1, KRTAP9-1, GLYAT, RPA2, MLXIP, DNAI3, CENPA, B3GNT2, CD1B, CHPT1, VPS33A, MCOLN2, GIMAP7, BRMS1L, CDV3, KRTAP4-7, TRIM64, GZMB, CD5L, AKR1C3, H2BC21, H2AC11, TOMM20, EEF1A1
Column: supp_dsw013_dsw013supp_table2b.xls-BTLM4-RefseqName
Caption: Supplementary Data

Genes (52): DDX21, MMP1, MLXIP, ITCH, SGTB, ZNF322, RPA2, PTPRC, LCE1B, MACROH2A2, GLYAT, B3GNT2, UBE2D3, TEX10, PRAME, TIMD4, CBX3, HAVCR2, THAP12, SLC25A14, ASZ1, VPS33A, CGGBP1, RPF2, DNAI3, PTPRG, TOMM20, MAPDA, HEXB, MCOLN2, BRMS1L, IMMT, NUCLEOLIN, RAN, GYPA, ZNF75D, HNRNPA1, REST, RUNDC3B, RAP1B, KRT6B, TTC9C, ADAT1, NAP1L1, DYNLL1, CENPA, CARF, KRTAP9-1, EEF1A1, RAB18, RHOBTB2, GYPB
Column: supp_dsw013_dsw013supp_table2b.xls-BTLM5-RefseqName
Caption: Supplementary Data

Genes (79): EEF1A1, LCE1B, CDV3, THAP12, IMMT, CBX3, GYPA, KIR2DS1, PRAME, SLC25A14, PSMD13, ZNF75D, TUBA1C, ZNF133, MMP1, B3GNT2, TTC9C, TEX10, OASL, HNRNPA1, MCOLN2, ITCH, RPF2, SLBP, ACADSB, TUBA1B, CYP17A1, CYP3A5, MAPDA, CD33, ZNF322, VPS33A, GEMIN8, CT47B1, ADAT1, GIMAP7, H2AC11, UGT1A6, PTPN2, MLXIP, PRKAR2A, GYPB, DYNLL1, TIMD4, PTPRC, BMP8A, RPA2, KRT6B, MACROH2A2, NAP1L1, NLRP12, TSPAN3, CGGBP1, SERPINB6, PCDHA13, NUCLEOLIN, CD1B, SGTB, SLC4A1, KRTAP9-1, SULT1C4, RUNDC3B, TOMM20, PI3, CHPT1, CENPA, CARF, B2M, AKR1C3, RAP1B, MX1, HEXB, TUBB4A, RHOBTB2, DNAI3, GLYAT, GPR156, RAN, MYH1
Column: supp_dsw013_dsw013supp_table2b.xls-BTLM6-RefseqName
Caption: Supplementary Data

Genes (73): RNASE1, H2AC11, TRIM5, RHOBTB2, TUBB4A, LCE1B, CYP17A1, SERPINB6, RPL15, ART5, SULT1C4, GBP4, IMMT, SLC4A1, TOMM20, CGGBP1, NLRP12, MMP1, MACROH2A2, ADAT1, RAN, MAPDA, CHPT1, PRAME, LIN28A, TUBA1C, DYNLL1, B3GNT2, DNAI3, OASL, ACADSB, HNRNPA1, TIMD4, ITCH, PI3, MLXIP, RAP1B, TTC9C, GYPA, ZNF75D, CARF, RNF38, IFI27, ASAP1, GYPB, RPA2, EEF1A1, GLYAT, RUNDC3B, GPR156, MCOLN2, TEX10, SLBP, KRTAP9-1, TUBA1B, AKR1C3, HEXB, VPS33A, OXA1L, RPF2, SLC25A14, CDKL4, H2BC21, KRT6B, GIMAP7, ZNF322, SGTB, CENPA, UGT1A6, MYH1, THAP12, CDV3, C4A
Column: supp_dsw013_dsw013supp_table2b.xls-BTRO1-RefseqName
Caption: Supplementary Data

Genes (82): CENPA, SLBP, EEF1A1, ZNF322, CARF, HEXB, GPR156, GNLY, AKR1C3, TIMD4, CBX3, ASAP1, CD1B, KIR2DS1, SERPINB6, PRAME, H2AC11, MACROH2A2, KRTAP9-1, NLRP12, THAP12, DNAI3, IFI27, GIMAP7, DDX21, PTPN2, CGGBP1, UGT1A6, HNRNPA1, B3GNT2, DYNLL1, OASL, CYP17A1, BRMS1L, ACADSB, TOMM20, RHOBTB2, KRT6B, CDKL4, ZNF75D, TUBA1C, KRTAP4-7, RPL6, ITCH, B2M, RAN, RPF2, SLC3A1, PTPRC, TUBB4A, GBP4, TUBA1B, GYPA, RUNDC3B, RPA2, ART5, NAP1L1, CHPT1, RAP1B, MMP1, TTC9C, TEX10, SGTB, PTPRG, PNP, VPS33A, IMMT, H2BC21, MLXIP, GYPB, ADAT1, LCE1B, MAPDA, PI3, GZMB, GLYAT, NUCLEOLIN, CD5L, SLC25A14, CDV3, MX1, MCOLN2
Column: supp_dsw013_dsw013supp_table2b.xls-BTRO2-RefseqName
Caption: Supplementary Data

Genes (73): GIMAP7, TTC9C, NLRP12, MX1, CD33, RAN, SLC4A1, CHPT1, ITCH, RUNDC3B, CDKL4, GZMB, DYNLL1, IMMT, GYPB, ADAT1, ASAP1, TUBA1B, RPA2, UGT1A6, H2AC11, RPF2, MCOLN2, CENPA, ZNF75D, SLC25A14, SGTB, ZNF133, KRTAP9-1, PTPRC, CYP17A1, H2BC21, MAPDA, THAP12, TUBB4A, MLXIP, CBX3, TEX10, CDV3, CGGBP1, ACADSB, VPS33A, TOMM20, MMP1, ZNF322, CARF, CD5L, AKR1C3, GBP4, MACROH2A2, DDX21, NUCLEOLIN, CD1B, DNAI3, EEF1A1, TIMD4, GLYAT, OASL, B2M, SERPINB6, RAP1B, KIR2DS1, PRAME, B3GNT2, HNRNPA1, LCE1B, RHOBTB2, C4A, PI3, GYPA, GPR156, CYP4A11, TUBA1C
Column: supp_dsw013_dsw013supp_table2b.xls-BTRO3-RefseqName
Caption: Supplementary Data

Paper: PMC4909312 (part 1 of 2)
